Paper: PMC8120225
Source: Rummagene, which extracts columns of genes from supplementary tables. Genes are given as human symbols even where the study used another organism, and not in the table's order.

Column: thnov11p6573.nxml--Target_gene
Caption: TGF-β/BMP pathways stimulate chondroblasts to proliferate and deposit cartilage-specific extracellular matrix molecules, such as Agc**1**  MicroRNAs involved in chondrogenic differentiation, their direct target genes and cell type in which the role of miRNAs has been studiedAtg7EPAS1FOXO3A, VEGFHDAC1HDAC4FOXO3MMP-13MMP-13, PRTGNFATC1Nog3PTHLHRALARUNX2RUNX2, MMP13SOX9RXRαSMAD1SOX9 or SOX5HDAC4, ADAMTS‐5TGFBR2TGFBR2, DDAH1TGF-β signaling pathway, SQSTM1/p62HOXA-1/9PTENVEGF, VEGFR2, FGFR1
Genes (13): EPAS1 FOXO3 HDAC1 HDAC4 MMP13 NFATC1 PTEN PTHLH RALA RUNX2 SMAD1 SOX9 TGFBR2
